Paper: PMC10014375
Source: Rummagene, which extracts columns of genes from supplementary tables. Genes are given as human symbols even where the study used another organism, and not in the table's order.

Column: main.nxml--Antigen
Caption: (70%−75%).1 Recently, novel autoantibodies and podocyte antigens have been described using laser-capture microdissection/mass spectrometry (**Table 1**)  Antigens and autoantibodies associated with membranous nephropathyPLA2RTHSD7AHTRA1NTNG1CNTN1SEMA3BTGFBR3FAT1EXT1/EXT2NELL1PCDH7NCAM1
Genes (11): CNTN1, FAT1, HTRA1, NCAM1, NELL1, NTNG1, PCDH7, PLA2R1, SEMA3B, TGFBR3, THSD7A
